Source: Rummagene, which extracts columns of genes from supplementary tables. Genes are given as human symbols even where the study used another organism, and not in the table's order.

Genes (6): RETN, CXCL3, PID1, KLK1, CXCL5, HP
Column: oncotarget-08-112907.nxml--Genes
Caption: sample set, which included 66 TB patients, 78 LTBI individuals and 86 HCs (Table **2**)  Validation of the differentially expressed genes in an independent sample setFold ChangeRETNKLK1CXCL5HPPID1CXCL3

Paper: PMC5762561
